Paper: PMC3292548
Gene lists read by software from the paper's tables and supplementary files (Rummagene). Names were converted to human gene symbols, whatever the organism studied; row order is not kept.

Column: pone.0029879.s001.xls-Sheet1-Unnamed_2
Caption: or down-regulated by influenza virus. The complete list of altered genes is listed in **Data S1**  Human AM from 3 non-smoking donors were isolated, cultured, and infected by PR/8 virus at MOI of 0.5. The gene profiling of infected and non-infected cells at 4 and 24 hpi from each donor was examined by microarray experiments using Affymetrix HG-U133 Plus 2.0 chips (Affymetrix, Santa Clara, CA). The filtered gene list was generated as described in the Section of Methods and Materials. The data show probe ID, gene symbol, gene name, and fold change at 4 and 24 hpi. Red indicates similar results from multiple probes for the same gene, and the probe ID is the representative probe ID from several probes.(XLS)  Click here for additional data file
Genes (1021): MS4A7, TMEM217, SLC16A3, ST3GAL6, DNMT3A, ZC3HAV1, SLC25A28, SAR1A, CNP, IDO1, FAP, HSPA2, GIT2, CALHM6, SOCS1, NIP7, TCTN2, SLC16A6, DDHD2, SH3BP2, HAVCR2, ATG14, DENND4B, AVIL, ANKRD27, TLR1, ZNF263, CDYL, IFNA1, TNRC6A, IL1R1, MAPKAPK5, XPO5, PHLPP2, SDE2, HAUS3, KCTD20, MALSU1, EIF1, UBA7, RRP1B, PPARG, AMMECR1L, SRPK2, ARSD, NUPR1, IL10RA, IFIT3, ASXL2, NECTIN2, TIMM10B, VAMP5, RP9, FASTKD2, RIPOR2, IFNL1, XAF1, RNASEL, TDRD7, TMEM47, SETD7, PTX3, PTRH2, NOA1, IFNA4, NCOR1, PHLDA3, CYTIP, PTPRJ, IL15, BCAT1, HSPA5, ZZZ3, ARFGEF1, HS3ST3B1, C5orf15, FLI1, MTX3, UMPS, NUP62, LASP1, ZBTB44, NAA50, BTBD7, COL8A2, GTF2H2, CALHM2, RAP2B, LDLRAD4, VASH1, RELA, KLHL8, CCDC117, LILRB1, DCUN1D4, TENT5A, CD38, RBBP6, RASSF2, SLC7A11, DNAJC5, PTGS2, N4BP2L2, TAGAP, SLC25A19, NCK1, ARRB1, TYW2, DNAJB4, ANKRD50, KIF1B, FBXO45, CLCC1, RASSF8, NUFIP2, NBPF14, EXOSC6, TICAM1, SLC18B1, SOX13, HEATR9, ZFAND5, VPS41, GPR180, ARHGAP35, KLF9, RASA1, PTP4A1, IFNA8, RIF1, NUP58, HERC5, FKBP1B, TENT4B, ADO, PSMB9, DENND4C, AP4S1, ATXN1, ZNF697, TRIM69, ZNF217, PLEKHF2, GSR, THAP2, NFKBIE, ZFYVE16, RNF44, H2AC18, CH25H, NEK6, USP22, EZH2, PLEKHA4, RIPK1, IL27RA, LARP4, ZNF148, RPE, AIM2, NAT9, TBC1D7, DISP1, SPIRE1, FAM13B, FXYD6, KLHL6, MTPAP, PHLDA1, ABTB2, ERICH1, IFNA21, ARAP1, DNAJB6, EVI5, PANK2, UBASH3B, PLSCR1, FEM1B, RPRD1B, LMO2, NOL9, ASH1L, SLC11A2, BEX5, CD274, NOB1, HELZ2, LTB, SRSF7, EPSTI1, RCC2, NEXN, SAV1, SLC36A1, NMD3, DENND2D, SOX4, SLC12A6, ZNF589, DUSP2, MLXIP, IRF7, VPS37B, RARA, RAB42, USP12, TSKU, ZBTB1, ADORA2B, LRRC57, FOXN2, BAZ1A, PPP2R2A, SLC23A2, CAMKK2, GLB1, WASL, MAP3K1, NFAM1, SERPINB9, MIA3, GRB10, RNF24, TNFSF14, TCF4, IFNGR2, PLXNA1, ZDHHC20, PPARA, DEDD2, CCNA1, DDI2, MNT, FAM111A, STAM, TXNL4B, RCAN1, HMOX1, DNAJA1, RAD50, PIM1, MBP, PIK3CB, SMAD7, GAS2L1, LRRC47, BATF2, BNIP2, CSNK2A2, PLAAT4, RMND5A, FRMD4A, SAMD9, RNF149, TNFAIP6, WDR82, FHOD1, CELF1, RNF19B, REV3L, ETNK1, BOD1, SNAPC3, LDHAL6B, IL1B, VRK2, IFNA7, RIN3, SNX24, CDKN2AIP, E2F3, FAM78A, ANGEL1, EREG, VPS37C, NT5C3A, RNF168, TRIM16, CYP2R1, DHX58, ATL2, PNN, IFNAR1, ST3GAL1, AKAP11, FAS, TRIM22, GPR153, C16orf54, CCL8, CRTC3, H3-3B, WARS1, THUMPD3, PLEKHA2, GSTM3, SYNCRIP, UTP23, EEF2K, SLC43A2, AKAP1, DKC1, ATP13A3, TNS3, SAMD9L, IFI35, RHOQ, TIMM17A, KLC1, SEC16A, MIMS1, HILPDA, LAMC1, AAK1, IFITM3, RNF113A, SLC29A3, TMEM250, ZNF503, PRKAR2A, HNRNPUL2, DDX20, HIPK2, GPR183, WDR81, SNF8, SLC33A1, ARHGAP30, DNAAF9, RNF220, IKBKB, RAB11FIP2, CCNYL1, ELL3, ZYG11B, CSRNP1, CCL5, MASTL, PHF20, MARF1, GCG, WDFY1, KCNE3, TLR3, CTBP2, ZNF621, NUP50, GLCCI1, TMEM170A, RIN2, CCL20, SLC20A1, ORC5, ABHD2, TRIB3, MEF2C, RIT1, C3orf38, TNS1, PLA2G4A, SEC24B, RUMY4, WDR43, MAP3K2, ORAI3, UAP1L1, SLC35E3, TIPE1, LCP2, ZHX1, DCAF16, EPB41L1, CFAP97, TANC2, IL1RAP, CARS1, IFITM2, JDP2, UBE2L3, AVL9, GRPEL2, PWWP2A, TNPO1, TUT7, RUBCN, MLLT10, BICD2, BDP1, RABGGTB, MON1B, COMMD5, TRIM47, ANKH, APOL6, RSL24D1, DIP2A, TAGLN, HES2, MVB12A, ATM, LMO4, C9orf72, P3H2, IFNA13, MKRN2, SNX18, GBP5, HOMER1, EGR1, HSCB, HNRNPA2B1, AMPD3, SRSF10, TIAM1, CD69, KLHL12, EPG5, STX7, PLS3, RALGDS, VKORC1L1, PLPP3, FRS2, EIF2AK2, ZBTB33, TSC22D1, ARL11, SSH1, FADD, CD86, PI4K2B, C21orf91, ZNF146, NRBF2, GCC2, RGS19, CTNNBL1, SORL1, PLIN2, CAMSAP1, CBL, MBD4, TGFBR1, ZBTB21, NXF1, UBE2S, TSHZ3, HECTD3, CORO2A, PCF11, ISG15, PIWIL4, CSNK2A1, RABGAP1L, GNPNAT1, MSL1, AP4E1, MED21, E2F6, UTP20, SP110, YEATS4, GPRIN3, STAM2, NIFK, STRIP1, MRM2, RP2, P2RY1, BLZF1, CENPN, GALNT2, NOCT, SOWAHC, NXT1, SLC30A5, MSANTD3, BAMBI, NUP43, LAMP3, DTNA, MAP3K3, SIGLEC1, DNAAF1, IL27, RAPH1, KIAA0930, GTF2IRD1, MPHOSPH10, MX1, UBL4A, OGFOD1, TBX19, RPP14, CDK4, ATF5, HTRA2, IFITM1, PTPN9, ABL2, EGR2, GGA2, TOMM70, PTAR1, CHST11, ZBTB24, MT1X, ETV7, NBPF10, TBC1D4, PISD, PRSS23, NR4A2, PHF12, GATAD2A, ASAP1, NOL11, RHOF, ISG20, JAK2, DIPK2A, DAB2, RHOT1, NUP35, TTLL4, IFI44, CCDC93, CCSAP, CLN8, RNF213, VWA5A, WDR73, EAF2, CD80, FILIP1L, SEPHS2, CREM, ITPKB, SNX12, TBC1D13, XIAP, ZNF592, TRIM5, AMZ2, TMCC1, XRN1, EZH1, CCL3, ZMIZ1, ZNF559, MAP3K20, DYNLT1, ZNF468, NIBAN2, CIPC, MLPH, RALGAPB, HECTD1, KATNBL1, EXT1, ZNHIT6, CGAS, DGKH, PPP4R3A, BPNT1, TMEM138, GRK3, RAB8B, SLC30A1, LNPK, RGL1, ETF1, CAMTA1, PMAIP1, TRIM26, UBE2W, STAP1, FAM76B, ARL4A, TUBGCP3, SLC35E1, MCOLN2, IL6, MRTFA, RNF169, TRIB1, DGKQ, GID8, HSPBAP1, KLHDC8B, PDCD2, CCDC50, PLA1A, EDN1, GPBP1, ICOS, SON, ANXA2R, PPIA, TASL, PDPK1, KAT8, TPD52L2, GTF2B, SLC5A3, USP18, CUX1, DCP2, SETDB2, SLC7A1, POLR3E, PHC3, BET1L, POGK, ID2, ARID4B, MAPK1IP1L, TTC8, CBLB, MDM4, HERC6, H2AZ2, BHLHE41, IFNA17, GCA, USP3, ARFGEF2, SBNO1, TTYH3, CTDSP1, SPTLC2, OTUD1, DIXDC1, VCPIP1, PIKFYVE, KPNB1, SLC22A15, PELI1, RUNDC1, PALLD, OSBPL11, DCP1A, METTL16, CACNA1A, CRTAM, PER2, SMG7, ZBTB7C, PSMB8, EXOSC9, SLAMF7, TEX30, LIMK1, RBM15, SUGCT, STK10, TNFSF10, TAP1, KDM3B, LZIC, RXRA, OAS2, ZNF641, RRN3, KMT5B, BCL2L13, KIF2A, KDM2B, MRPS30, ABHD10, AGAP3, PARG, NFIC, RSAD2, FNDC3A, PLAGL1, SMC3, PEX13, TAF1, GPR157, SLC19A2, RFK, NR4A3, FNIP1, THUMPD1, GRK6, CACUL1, KLF13, DEFB1, SLFN5, STK35, GRAMD2B, CASP4, CHD9, BCL2L14, EHBP1L1, SMAD5, SOCS5, MTPN, RUNX3, TBC1D2, RSBN1, ASXL1, FAM217B, GCLC, TRAF3IP2, MAPK14, RREB1, HEATR3, PTPRE, EIF4ENIF1, STX6, GBP4, ARMCX1, TMEM181, PPP1R10, PPP4R2, TSLIG2, TUFT1, USP36, ZNF770, SIAH1, PLEC, TTC39A, KIAA0232, MLLT11, CDR2, GCH1, UBXN7, CXCL11, MELK, MAFG, OAS3, IL7R, FAM107B, CITED2, DDX28, PML, MOAP1, TIPRL, KRTAP4-7, RAPGEF6, NBPF12, NCOA7, RIGI, IFI27, CENPU, DCLRE1B, MGLL, LFNG, RDX, BTBD3, KIAA1143, NMT2, OAS1, CPOX, SP3, CCDC6, FRMD8, BTK, PLA2G15, GOLGA3, LPP, LHFPL2, PMM2, PPA1, IFIT1, TNIP3, TFPI2, TRIM35, TFEB, WDR36, TNFSF13B, ZNFX1, MRTFB, UBE2G1, FZD4, SLC66A1, ESCO1, EP400, MIEF1, LRRC58, LARP1, NPEPPS, DYRK2, SH3TC1, DUSP3, THBD, SPIN1, PARP14, ZMYND8, UTP25, SLC25A36, CPNE8, CFB, RPL7L1, RBCK1, DDX24, RTP4, IFIT5, TET3, PRDM2, TNFAIP3, PANX1, PSD3, WTAP, PAICS, RASGRP1, PIAS1, PAEP, SLC17A5, RIPK2, AGO4, SERTAD2, MIDEAS, STK4, CYP1B1, FAM219B, IFFO1, CCDC12, OSGIN2, IFIH1, TNF, GIN1, ILRUN, MRPL15, ZNF318, GPR161, GIMAP2, MOV10, ZFYVE26, PNPT1, RBSN, THADA, PRKD2, ANKRD12, CERK, MTDH, SUSD6, SLC25A51, LRRC8B, PLD1, THAP11, MRPS12, RANBP2, ZNF639, RRS1, SLC71A1, HESX1, RELL1, SNX30, TRAF3, MOB3A, MEF2A, CHST15, HIC2, SLC26A2, TMEM165, PDXK, DTX4, RPS6KB1, ELOVL7, ZBTB4, TMF1, IRF2BPL, MPHOSPH8, BID, CLDN12, PAQR5, PPIF, RSL1D1, PARP9, FZD1, PHF3, CHFR, LYRM7, MXD1, NANP, MTMR12, CCR7, F11R, CCNB1, PTAFR, TMEM68, TRIM27, CCL4, HIVEP2, BLNK, PPARD, GZF1, SNAPC5, IFNLR1, RASSF1, TAF4, DDIT4, DENR, CXCL9, MTF1, SOCS3, ZBTB8A, POGLUT3, DTX3L, RERE, GNE, MATN1, SERBP1, MT2A, ACTA2, ETS2, UBAP2L, KLHDC3, ZBTB7A, PPM1K, SWAP70, CXCL10, FOXN3, PLEKHO2, CD40, WDR33, CCL23, HIP1, TLR7, KAT6A, EIF5, HAPSTR1, GAS2L3, KLF11, ATF7IP, IGF2BP3, CLDN23, TRAFD1, IFNB1, KLHL24, ENTREP3, NKX3-1, GBP2, DNAJC9, PPP2R3A, CXXC5, IFI6, KDM6A, TFB2M, STX11, TBC1D12, NEURL3, SLC35F6, CAND1, CFLAR, RAI1, TRMT6, CEBPA, MED28, RNMT, PHC2, FAM20B, FGD6, DCAF7, SUB1, TBC1D14, CSNK1D, IL17RA, IFIT2, IL15RA, PLAU, EOLA1, LYSMD4, RGPD5, PCGF5, STAT2, GADD45B, SMARCA5, RIOX1, PDE4A, GNA12, SCAF8, SECISBP2, PTGR3, ARID5B, HES4, NOP16, ASPHD2, ESRP2, SGK1, SSB, GBP1, RTL6, IER2, DOK2, MBNL1, UPF3B, MSL2, MNDA, MICALL1, INTS6, NDUFAF4, ZFP36L2, OGT, OASL, BRD10, DOK3, AGRN, DHX32, GPR65, APOBEC3G, MX2, PXK, ANKHD1, KLF4, CTTNBP2NL, IQSEC1, ARRDC4, NABP1, CLOCK, TSLIG3A, UBR3, KIAA0040, TBL1XR1, FEM1C, ARID5A, ARAP2

Column: pone.0029879.s001.xls-Sheet1-Unnamed_7
Genes (1580): ATP2C1, SPOP, NELFCD, MSANTD2, ALKBH7, PIGF, PTGS1, C19orf12, HADH, SDHD, CDK16, LRP10, CD40, CYP27A1, MPV17, TNFSF10, NRP1, SLC29A3, C1S, BRCC3, P2RY1, MLLT6, MOB3B, NDUFV3, SKIC8, LFNG, OPA1, COQ8A, POP4, ORC5, H2BC5, BMP2, TRAPPC12, ARL1, TRAF1, CPT1A, STRADA, CTSC, ACO1, ZBTB8A, SUGT1, TTC13, MS4A7, UTP11, GTF2IRD1, NARS2, NMT2, RABL3, SLAMF7, IGSF6, MPC1, NDUFAF3, GPC4, SCAMP4, ZNF281, WAC, ATIC, DNAJC5B, MMAA, FARP1, DOK2, TCAIM, NIT2, ITGAX, VEGFB, CKB, ARAP1, SSU72, FOSL2, HNRNPA3, MYO1F, RIPOR1, CORO2A, HGSNAT, ATP1A1, DCAF16, HNRNPH3, C1R, KLHL8, GCSH, TMEM255A, PLK3, ATF5, WDR19, GTF2H5, MIF4GD, NETO2, AIF1, TULP4, SDC2, H2AJ, ATG7, ADM, DECR1, PCMTD1, PFKP, TBC1D14, CAT, MPC2, CAPRIN1, PABPC1, RTN1, CFAP97, STX11, ATXN1, ARHGDIB, KCNE3, SZRD1, ELL3, MKRN1, IMPA2, CSTB, COL6A1, NFE2L3, SAFB2, TBC1D4, MICB, ZDHHC20, SERPINF1, TTYH2, SNX5, GCNA, PCM1, PLAGL2, ADH5, CEBPZ, DMAC1, SNX11, PDE3B, FYB1, COX17, XIAP, PGPEP1, ERMP1, RMDN1, FCGR1A, PLPP3, ANTXR2, SMURF1, EIF4EBP1, GJB2, TMTC3, PRELID1, RHOC, LTA4H, JUNB, TEX2, TMED5, PSMG1, DENND2D, NBN, CACNA1D, IL27, ACYP1, VNN1, PPP3CB, ABAT, ANKRD29, F8A1, DST, MAVS, TPGS2, PEX7, TAF7, LRMDA, PEX13, IFIH1, TNFRSF9, TRAK1, TMEM70, ALK, IL1A, HSD17B14, KLHL6, TRIB3, IRF7, DMAC2L, ALG14, CSF1R, ATP5PB, ALG6, CALHM6, SEH1L, SVBP, HS3ST3B1, MYO5C, SYNJ2BP, CNOT11, TARBP1, HIVEP1, IFNL2, ARID5A, DDHD2, OGT, SNF8, TRIP10, SFXN4, SCARB1, UBE2R2, PARVB, TUBB2A, ZC3H12A, GNE, FH, IL7R, LIMK2, SEPTIN6, TNFAIP8, ZNF589, COLEC12, ASCC1, SNRPA1, DNAJC15, INF2, MAPKAPK5, SVIL, RUNX1, HNRNPD, RMDN2, SLC11A1, UQCRB, ME1, IGFBP6, PRDX2, PARVG, ARHGEF18, DNAJC3, TAGAP, MREG, HSCB, EEF1A1, IL1RN, TBL1XR1, WNT5A, OXA1L, CENPN, TMED4, IRAK2, TIFA, FAH, SRSF1, DYNLT2, OAS1, UQCRQ, HUS1, GMPR2, CCSAP, PACS2, CASD1, VCL, NSMAF, CHDH, NAA38, HPS1, BNIP3L, CREM, MYADM, RGCC, ADCK2, DYRK3, KIAA0930, CLEC12A, HPGD, ARRB2, FZD4, KRCC1, PRDM2, CLDND1, HECTD1, GBP5, MRPS27, MFSD12, TM6SF1, CLIC2, A2M, DUSP2, LPCAT2, CARD8, CPNE2, TNFSF14, CRYL1, SRGN, LYPLAL1, SLC39A8, TSPAN31, RPE, CCR5, MLST8, YIF1B, TFPI2, CYBB, ERGIC1, ARSD, LRP1, COX18, KCMF1, C9orf152, NBL1, MICAL1, NFKB1, DAXX, KLF4, RAB4A, CFLAR, ESD, PSMB9, EIF2B3, MKKS, GALC, UCHL5, IQSEC1, IFFO1, DHFR, PIR, WWTR1, CGAS, RNLS, ATOSB, ADAMTSL4, CLCN3, OSTM1, TMEM47, CKS2, BCCIP, VWA5A, H3-3B, TNFAIP6, GNAI3, CD55, SGTB, H2BC9, IL1B, SRD5A3, SNAP29, CCNH, DNASE2B, EZR, TTLL4, PERP, FZD7, ATMIN, ITPR3, EIF1, SPTBN5, HACD1, C4A, SDF2, DUT, ZDHHC3, NEURL3, ESYT1, FAM117A, SEPTIN11, SMU1, SHTN1, ARHGEF28, MTRR, CD44, FAF1, PPP3CC, C5orf15, GLRX, MXRA7, IL6, TSPYL4, MYO1A, CTSS, KRTAP4-7, CNNM4, DGLUCY, WDSUB1, ARHGAP18, H2BC12L, SLC25A43, WDR20, ELOB, NT5DC1, TK2, MRC1, SLC9D1, EXOC4, CCL20, CENPW, RABGGTB, COX16, MOB3A, DPEP2, RTCB, SLC35B3, FADS1, ZEB2, RELA, ATP8B2, PSTPIP2, HAUS1, TRAPPC6A, FGD4, LNPK, TPM3, BST2, HIVEP2, TIMMDC1, SLC38A6, LSS, TDRD7, TANC2, IFT22, CRBN, STARD8, SPG7, AIMP2, SLC46A3, TSLIG3B, KCNMA1, SEMA4D, PPP4R2, AGPAT4, NUP62, LAMP3, TMEM256, TNF, LYRM7, SLC31A1, PHGDH, CTTN, SLC6A12, NSMCE1, CSF2RA, PAICS, THEM4, TNFRSF21, LARS1, H2AC6, NLRX1, IL15RA, LILRB2, STYXL1, IVD, ETHE1, SLCO2B1, PHLDA2, PDGFC, TMEM14B, EZH2, CARS2, CALML4, ZNF160, SLFN5, CCDC50, THUMPD3, GPAT3, IL10RA, HIBCH, LAMA3, NAGA, GNAQ, STK38L, CEPT1, CDK5RAP3, SLC22A15, TFIP11, METTL21A, EREG, PPP2R2A, EMC9, RHOQ, KCNJ2, SERINC5, TBC1D16, JAK2, MME, AKTIP, MGST2, MAP4K4, GTF3A, FXR2, GMFG, MBP, KRABD4, RASA1, CCT5, LILRB1, AMZ2, USP42, H2BC21, TNFRSF10D, DHX58, LZIC, ITPK1, DOCK2, RXRA, HAVCR2, RBBP7, FUBP1, FKBP9, BLTP2, PRXL2B, NT5C3A, ZNFX1, N4BP2L1, SNX24, R3HDM2, NUP50, SLC2A6, ALDH1A1, WDR7, CBX4, CISD3, SEC61A2, UQCR10, EVL, MOSPD1, CHD9, MAP1LC3A, CBS, SSH1, G6PC3, HSPBAP1, PGD, MCM6, CDK2AP1, DNPH1, ZNF91, IFNAR1, ST3GAL6, TRIM14, LIG4, DPYSL3, ABHD10, HAUS4, PCCA, LATS2, KLHL21, TMEM163, TNIP2, SULT1A1, C21orf91, ATP5IF1, G6PD, QSER1, CST3, RBCK1, NLRC4, ABCB10, NME1, NCOA7, CD14, MCMBP, C1orf56, SSTR2, EEF2K, ALDH3A2, ZMAT3, TLE3, COPZ1, EPDR1, PLA1A, HES2, FXR1, MORC2, MAP3K20, GADD45B, TP53INP2, GADD45A, CHST11, RIN3, ITPR1, SMIM3, HS3ST2, LCOR, TCEAL8, DCAF13, WDR33, APEH, CLEC4A, TRAK2, ADORA2B, ARHGAP35, ILF3, EI24, ABCC3, BCL2L14, OAZ2, NUB1, SLC25A28, LACTB2, RPS6KA2, SF3A1, EIF3K, SERPINB9, UBASH3B, ETV7, STMN1, SLC26A2, NADSYN1, ZDHHC5, RPL28, PI4KA, TDRD6, REM2, LIMK1, PLA2G4C, GNB4, ALG8, HPCAL1, ASPHD2, CD70, PLAAT3, RNF187, PPA2, MTBP, GIN1, TSPAN33, FNTB, EIF6, TWF2, PEX3, HNMT, JAKMIP2, BHLHE41, DNAAF5, TXNDC16, UCHL3, SMARCE1, PSMB7, ZBTB43, PELI1, KCTD12, CLVS1, TBC1D31, PTGS2, SLC22A4, JAML, SMC1A, INHBA, RBM17, DERA, ADORA2A, SCFD2, ACYP2, OSBPL1A, H3C10, CLN8, ASPH, C11orf68, SAMD9, AQP9, SSR3, ZNF200, FLI1, ZBTB44, MTPN, CLOCK, N4BP2L2, MEF2B, IER2, ENOSF1, SNX4, SF3A2, ATXN3, UBE2J1, GOLM2, DNAJC19, KMT5B, HSD11B1, HSBP1, HIBADH, TTC8, FRMD4A, IFNL3, BMP2K, PPIP5K2, NUDT21, RUNX3, AHCY, HSPA5, SLC39A11, IFITM1, MIB2, WIPI1, MXD1, SLC25A11, SLC2A9, RUBCN, SEPSECS, NCKAP1L, CYP4V2, OSM, ITSN2, FNDC3A, NAP1L5, POLG2, CLEC7A, TAB3, APEX1, ME3, LNX1, LSM6, GBP4, PARP10, SERPINB8, GRB10, TUFT1, PDZD11, DNAAF1, PCF11, TMEM18, GCHFR, RC3H2, CSRNP1, ELOA, MGAT4A, CDC16, CFB, WDR41, PPM1K, SLC25A40, SLFN11, CDCP1, APOBEC3B, RAB7A, ANKRD6, USP12, NFKB2, TBC1D1, C11orf71, PRPF40B, KIAA0513, NR4A3, ASRGL1, ELF4, PI4K2B, PLPP5, MTHFD1L, AGPS, RNPEPL1, DHRS1, FAS, RNF114, AKR1C1, FDFT1, HENMT1, MLLT11, NAV2, PARL, TGOLN2, CHD2, TATDN1, PAPSS2, CD300C, UBE2Z, PRG2, S100A9, CHMP1B, ELMO2, ETS2, SENP2, DHRS7B, SPARC, EGR2, CYB5R1, PPP1R18, BPNT2, NFAM1, VASH1, CCPG1, PTGIR, RRAGC, PAEP, ZSWIM7, GRAMD2B, SUGCT, JAG1, SKIC3, DAB2, PSMD11, GALNT11, CYGB, C1orf162, CD38, DNMT3A, RHNO1, TREX1, RYBP, AK2, SIKE1, CDCA7L, USP15, RPS21, FSCN1, CDC42SE2, CDK5RAP2, ATP6V0D2, FEZ2, FAM120AOS, PYGL, ETFB, MAN2A1, H2AX, NOTCH2, PTPRM, CCL4, TRAFD1, TOR1B, HSPA6, BATF2, TTC3, ZBTB7C, LPL, DIMT1, CRTC2, TNFSF12, CLIC4, B4GALT5, CCND1, TUG1, PIGO, FAM171B, XBP1, SNX27, OTOA, RGS12, MICALL1, SLC27A1, MDM4, SERF2, TRAP1, LONP2, ABR, NLK, NDUFA6, PSMF1, SELENOT, MFSD1, TAX1BP3, CTBS, HSPA1A, KPNB1, RNF19B, IDH2, FKBP15, EMP3, SRSF8, LRRC8D, PDXK, RCCD1, CXCL10, PRKAR2A, GBP2, ZBED8L, QTMAN, MPPE1, PRSS23, PLRG1, SEPTIN8, KCNN4, PMF1, ANGEL1, ADI1, RAP2C, DNAAF9, ATP6V1D, GPRIN3, MOSPD2, H2BC12, SDS, DAPP1, BLZF1, MAPK1IP1L, CTNNBL1, DOP1B, UBE2L3, ATP5MC3, DOCK11, LILRA3, SLC36A1, EPHX1, HSPA2, DENND11, BAZ1A, PPM1M, CKLF, HLA-E, COX15, NUP88, PDE4DIP, PYCARD, IFNL1, CDYL, TICAM2, CLMN, HMBS, TPBG, NAT1, ZFYVE21, MYO1G, SKAP2, SORT1, RBM3, ZFAND2A, SIMC1, MAN2B1, PTGFRN, CA2, HS2ST1, H2AC25, RMND5B, FAR2, MMP19, GPR160, PTP4A1, BCAT1, CCNYL1, PPHLN1, HEMK1, FBXL3, TRMT61A, HAPSTR1, DHRS3, GCH1, HES4, FAM149B1, IFNA1, CHST6, ABHD2, VRK2, RELL1, IFITM2, RER1, MSC, GRK6, ZNF586, PCCB, KLF6, SP110, EPRS1, ARHGEF10L, MT2A, EFHD2, CPT1B, OPN1SW, CASP7, RNF170, DDB2, KLHL28, IL6R, PALM2AKAP2, TAP1, MYO9B, SDSL, ANAPC7, SS18L2, NFKBIE, BET1, SLC47A1, ANKRD50, KIDINS220, JAZF1, MUC1, CCDC91, PPA1, PCK2, BANP, BLOC1S1, SDR39U1, NIPAL2, GSN, CWF19L1, KAT7, REEP5, RNF24, CPEB2, CHCHD10, TGFBR2, CYFIP1, SAP30BP, CLIP4, CTDSPL, TRMT6, EPSTI1, EVI2A, EVI2B, EDN1, PECAM1, ACER3, ITPKB, SLC49A4, OSGIN2, RHOT1, TST, CCNG1, SLC25A34, DHCR24, ICMT, UQCC2, PLXNB2, FAP, MSMO1, OASL, STX8, SC5D, DTD1, TNFAIP3, EMG1, PEX19, CD302, ICAM1, ISG20, GPR157, PTPN22, CCL5, TIPE1, GPD1L, RNF141, SNAPC5, HLTF, PLAAT4, PARP4, SYNPO2, PDE6D, HERC5, TMT1A, BTG3, GRAMD1A, CDC25B, WIPI2, NMT1, LAT2, BAG1, APBB1IP, PAQR8, AP2S1, MEMO1, IL1R1, LPP, H2AZ2, PML, NDUFS1, DIAPH2, ACSL5, MLPH, GBP1, PROS1, NFATC2IP, DYRK2, SPART, FIS1, IMPDH1, SMARCA4, ARMC10, ABTB2, ALOX5, HCCS, IMPACT, SYNCRIP, ARMCX1, TBC1D9B, ARHGAP9, CCDC88A, TRAPPC5, PNKP, CMTM7, AAK1, EMC1, FAABTP, RTP4, HEATR3, ATP6V0E1, CALM3, ZBTB10, STEAP3, CXCL9, YPEL4, BPNT1, ADPRH, ANKRD28, METAP2, FZR1, AP2B1, DCSTAMP, SASH3, CENPU, MTRES1, RHEBL1, RPL13A, SLC17A5, WTAP, FRY, SOX4, UBE2E2, ITGAL, FARSB, H1-2, SEC62, NDUFB1, RECK, MAPK9, IAH1, SDHC, SLC12A6, HMG20B, CEP63, RASEF, SERTAD1, FBP1, KLHDC2, APPL1, MOB3C, MCOLN2, EIF5, CMSS1, DUS4L, AMDHD2, COQ2, B4GALT1, LRRFIP2, TANGO2, TMEM164, TNFSF9, MRPS16, IARS1, FZD1, CRIM1, COTL1, SLAMF1, ITGA5, MAN2A2, ASL, RNF135, HDHD2, IFIT2, PDGFB, NR4A2, DPYD, CCL3, TCF25, CCR7, TBXAS1, CD274, ZYG11B, OSBPL10, SRP72, RPL22, TRIB1, DHRSX, CD300LF, PBX3, SAR1A, NFKBIA, DEFB1, SLAMF8, HCK, ABHD14B, DDT, FGD5, ITPR2, CXCL11, FITM2, PPARG, GRHPR, ZBED4, RAB20, SLCO4A1, CLCN5, SIDT2, PRR11, ERGIC2, MAPKAP1, ADTRP, ACE, CCNY, SLC7A5, NRBP1, EFCAB11, ETFRF1, PSAT1, MBNL2, TAB2, NCBP2, CD80, PLGRKT, EXOC7, CRTAP, PIGX, PMAIP1, MN1, FDX1, STAC, PSMC2, PTX3, MSR1, CHD1L, VAMP5, SHLD2, TMEM131L, ZBTB5, ERCC1, CIRBP, CEBPA, TICAM1, SORD, TPD52L1, SMDT1, MGAT2, KIAA0040, CBX6, CYP27B1, ZFYVE26, RRAGD, SLC35E4, FPGT, C3orf38, DYRK4, RASA4, CLPX, IDE, DTD2, PEDS1, H2AC18, VPS35, RNF144B, PHYH, DHTKD1, AVIL, CENPL, ODR4, NDUFA7, FILIP1L, MARCKSL1, MAPRE2, MAZ, SEC22B, FSTL3, DNAJC10, ARHGAP24, VTI1B, PRCC, GLS, VPS16, CAST, RBBP6, DIS3L, COG5, TRIM11, SLC66A3, TOMM22, ANOS1, TES, PPARA, RAP2B, PLXDC2, NKIRAS2, COMMD10, SLCO3A1, TASOR2, SLC8A1, TCEAL4, TRMT11, WHR1, PRRG4, ZRANB2, ZC3HAV1, MAP2K3, DUSP5, CSNK1E, PRMT2IP, LIN37, UQCRC2, ORC3, PIP4K2B, EMP1, COQ5, PRPF39, GPR132, ARFGEF1, BACC1, TMEM170A, SRSF6, SLC2A3, COMMD5, HACD3, CYLD, VEZT, ACBD6, LAT, FN1, RNASE1, NEK6, SHB, TIGD1, IPO7, NICN1, AGO4, SYNC, SRSF11, NFKBID, LMNA, CPEB3, AIM2, RAB29, NPEPPS, CAMK2D, LRP12, SETX, GK, RAN, TEX14, KDM7A, SH3PXD2B, H2AC19, MTR, PRKACB, PTER, CADM1, DLGAP4, BRD2, CIBAR1, ELOVL7, IDO1, DCUN1D3, HDLBP, DNAJB6, STS, MCOLN1, PRPF3, TAF1B, PRR14, GSR, SNX14, MALT1, CFAP36, HEXIM1, GALNT2, RAB8B, SLC25A51, SLC11A2, UTP25, MPEG1, NXF1, RAB11FIP1, GGCT, AGTRAP, IVNS1ABP, ECH1, ERAP1, ATG5, ALPK1, TRIM26, CLCF1, HELZ2, ARL6IP6, KCNAB2, CCNA1, MATR3, VPS13C, GPBP1, MPND, GGA2, MRTFB, SAP18, FUOM, ACAT1, PABIR2, CNRIP1, SH3BP4, CLEC2D, XRN1, TRAPPC2L, COL8A2, HLA-DOA, IRF1, HS1BP3, HVCN1, IRS2, ENTREP3, SLC71A1, BLVRB, RSAD2, RAD51AP1, CAMSAP1, PPP2R5C, BCL3, MET, FAM177A1, PAPOLA, TMTC1, APPBP2, TMEM63A, AKR1C2, CEP44, ATP9B, DNAJB9, POP5, CFDP1, UBAP2L, SMIM14, IFIT3, MTF1, MCTS1, GPR84, UBE2Q1, GALE, TRAF3IP2, RBM45, YRDC, RUFY1, RAPGEF2, USP18, GLOD4, NIPA1, SNX8, NPL, COX5A, ZNF226, DNAJB12, IDH1, NCF1, SOD2, TIA1, TTC9C, HNRNPDL, PAM, NUP43, PDRG1, NRP2, IL23A, SLC25A5, MT1M, COQ9, BRD7, THYN1, DTX2, PSPC1, SKP1, ATP6V1G1, UCP2, SCO2, ACBD5, COQ4, ABHD3, SLC6A6, TMEM53, FMNL1, RIPK2, PGM1, EXOSC5, TMEM161A, TNFAIP2, NINJ1, SOCS1, IFNA13, POLR2A, ANAPC16, CALM1, NELFE, TIGD2, LAIR1, TBC1D22A, CTSD, FHL1, SUCLG2, AUH, SMC2, KANK1, DCP1A, RABL6, POMP, NKX3-1, PNRC1, PPP3CA, MXI1, AIFM2, NIPSNAP2, CDK13, SPHK1, OMA1, CELF2, OSTF1, NOP56, WDR77, JUN, IFT52, PSME3, PDSS2, NOD2, GRK3, CDC42SE1, IDH3G, FKBP11, PTAFR, LRPPRC, MAF, ARPC1B, BTG1, GET1, NNT, RYR1, STX7, TNIP1, TMEM165, HESX1, ACOT13, RNASEL, FABP4, UBE2H, DENR, ATM, AGO1, LPXN, SDC4, CBR4, PCYOX1, MRPL48, TMEM243, EXT1, EXOSC7, ADK, MAP6D1, ITGB2, SLC35A3, TMCC1, GGCX, LGTN, IDNK, RNASEH2C, HK3, TMEM181, PSMA2, SUSD1, POLR1F, DNAJA1, REX1BD, PAQR5, RFC1, CCNI, ABL2, FAM20B, NET1, SLC67A1, VKORC1L1, GCNT3, RAP1GDS1, PRXL2A, GPX3, CYRIA, ISG15, MICU1, PANX1, HEBP2, AARS1, KDM6A, ZDHHC2, N4BP1, FBXL12, JMJD6, LAMTOR2, RIGI, SYK, BBS2, CRYZ, DNAJC24, ITGAM, ME2, ABHD6, FOXN3, FAM13A, ALDH6A1, FAM53C, SCD, MACROH2A1, NECTIN2, IER3, UACA, ANKHD1, SNUPN, GPR85, CREB3L2, ALG13, SAMD4A, STRADB
